Paper: PMC8274037
Source: Rummagene, which extracts columns of genes from supplementary tables. Genes are given as human symbols even where the study used another organism, and not in the table's order.

Column: 13148_2021_1128_MOESM2_ESM.xlsx-278GenesSelectedByIPA-GeneName
Caption: Additional file 2. Genes and CpG sites included
Genes (276): ABAT, ABCB1, ABI1, ACE, ACTL6B, ADRA1A, ADRA1B, ADRA1D, ADRA2A, ADRA2B, ADRA2C, ADRB1, ADRB2, ADRB3, AGTR1, AHCY, ALDH5A1, ANXA6, APOE, AQP4, ATG5, ATP1A3, ATXN2L, AVP, B9D1, BCL6, BDNF, BTD, BTG1, BTG2, CACNA1C, CAD, CAMK2A, CCIN, CCKBR, CCL2, CD3E, CD46, CEP68, CHGA, CHRM1, CHRM2, CHRM3, CHRM4, CHRM5, CHRNA1, CHRNA10, CHRNA2, CHRNA3, CHRNA4, CHRNA5, CHRNA6, CHRNA7, CHRNA9, CHRNB1, CHRNB2, CHRNB3, CHRNB4, CHRND, CHRNE, CHRNG, CLOCK, CNKSR1, CNR2, COMT, CPLX1, CREB1, CRH, CRHR2, CRYAB, CTR9, CXCL10, CXCL8, CYP3A4, DAP3, DDC, DHFR, DIMT1, DIP2C, DRD1, DRD2, DRD3, DRD4, DRD5, EGFR, EIF6, ENSA, FABP6, FAM153A, FGF9, FGFR1, FHIT, FKBP4, FKBP5, FNTB, FOXD3, FZR1, GABRA1, GABRA2, GABRA4, GABRA5, GABRA6, GABRB1, GABRB2, GABRB3, GABRD, GABRG1, GABRG2, GABRG3, GABRP, GABRR1, GABRR2, GABRR3, GAD2, GAS6, GATM, GFAP, GRIA1, GRIK1, GRIN1, GRIN2A, GRIN2B, GRIN2C, GRIN2D, GRIN3A, GRIN3B, GRM3, GRM5, HCRTR1, HCRTR2, HMGCR, HRH1, HSD17B6, HTR1A, HTR1B, HTR1D, HTR2A, HTR2B, HTR3A, HTR3B, HTR6, HTR7, IBTK, IGFBP2, IL1A, IL1B, ITGB5, ITIH4, KCNH2, KCNK2, KIF5B, KRT17, LETMD1, LGALS3, LHPP, LMNB2, LRP4, LRRC23, MAPT, MDFI, MICAL2, MSC, MSH2, MSH3, MTNR1A, MTNR1B, MYOM1, MYOZ3, NCAM1, NLGN2, NOS1, NPIPB4, NR3C1, NRG1, NSMF, NUP62, NUPR1, OPRD1, OPRK1, OPRL1, OPRM1, PDE10A, PDE11A, PDE1A, PDE2A, PDE5A, PDE6C, PDE9A, PDYN, PGR, POMC, PRKAR1A, PRKCI, PRKCSH, PRODH2, PRP4K, PRPF19, PRPF4, PRUNE1, PSIP1, PSMA7, PSMB4, PSMD13, PSMD9, PTN, PTPN1, RAB13, RAC3, RAP1GAP, RASA4, RCAN1, RING1, RNASEH2B, RSU1, RYK, SCN10A, SCN11A, SCN1A, SCN1B, SCN2A, SCN2B, SCN3A, SCN3B, SCN4A, SCN4B, SCN5A, SCN7A, SCN8A, SCN9A, SEC24C, SEMA3F, SERPINE1, SFPQ, SGK1, SIGMAR1, SIRT1, SLC1A1, SLC1A2, SLC1A3, SLC1A4, SLC1A6, SLC1A7, SLC30A3, SLC6A15, SLC6A2, SLC6A3, SLC6A4, SMIM30, SMURF1, SOD2, SSR1, STAT3, STX1A, SWAP70, SYMPK, TACR1, TACR2, TAGLN3, TBX21, THOC1, THRA, THRB, TMEM243, TNF, TOB1, TPH1, TPH2, TSPO, TTR, TYMS, UBE2S, UCN3, VIM, VPS13B, ZBTB43, ZKSCAN1

Column: 13148_2021_1128_MOESM2_ESM.xlsx-Selected_223_CpG_sites-GeneName_20kflank
Caption: Additional file 2. Genes and CpG sites included
Genes (116): ABAT, ABCB1, ADRA1A, ADRA1B, ADRA2B, ADRA2C, ADRB1, ADRB2, AGTR1, ALDH5A1, ANXA6, ATG5, AVP, BTD, BTG1, BTG2, CACNA1C, CCIN, CCL2, CHRM2, CHRM3, CHRNA2, CHRNA7, CHRNA9, CHRNB1, CNR2, CREB1, CRH, CRHR2, CTR9, CXCL10, CXCL8, DIMT1, DIP2C, DRD3, DRD4, FGFR1, FKBP5, FNTB, FZR1, GABRR1, GABRR2, GATM, GFAP, GRIA1, GRIK1, GRIN2A, GRIN2B, HCRTR1, HCRTR2, HMGCR, HRH1, HTR1D, HTR3A, HTR7, IBTK, IL1A, IL1B, ITIH4, KCNK2, LGALS3, LHPP, LMNB2, LRP4, MAPT, MDFI, MICAL2, MSC, MSH3, MYOM1, NCAM1, NRG1, NSMF, NUPR1, OPRL1, OPRM1, PDE1A, PDE9A, POMC, PRKAR1A, PRKCI, PRP4K, PRUNE1, PSMD13, PSMD9, PTPN1, RAP1GAP, RCAN1, RNASEH2B, RSU1, SCN10A, SCN1B, SCN2B, SCN8A, SFPQ, SLC1A1, SLC1A2, SLC1A3, SLC1A4, SLC1A6, SLC6A15, SMIM30, SMURF1, SSR1, STAT3, STX1A, SYMPK, TACR1, TACR2, THRA, THRB, TMEM243, TNF, TOB1, VIM, ZKSCAN1

Column: 13148_2021_Article_1128.nxml--Relation_to_Island
Caption: neither the identified five methylation components nor the 13 CpG sites in BDNF and APOE**4**  Annotations of highlighted CpG sites (|z|> 2) of methylation ICs 1–5OpenSeaKCNE1DIP2CSLC1A2MSC-AS1N_ShoreSMURF1ALDH5A1
Genes (5): ALDH5A1, DIP2C, KCNE1, SLC1A2, SMURF1
